Paper: PMC8382200
Source: Rummagene, which extracts columns of genes from supplementary tables. Genes are given as human symbols even where the study used another organism, and not in the table's order.

Column: pone.0254697.s011.xlsx-S4_Table-S4_Table
Caption: 60 (48 up, 12 down) in Merlin knock-down cells (S5B Fig and S3 and **S4**)  Genes regulated by high cell density in siNF2 HMLE cells.(XLSX)  Click here for additional data file
Genes (59): PLEKHA6, ID1, PTHLH, CLDN8, IFIT2, HERC5, IFIT3, DAGLA, IFIT1, SMIM14, UPK1B, ANXA8, NCCRP1, STING1, PSG5, CCL5, FLVCR2, FOLR1, SMARCA1, PRR15L, GATA3, CASP10, S100A2, IGFL3, SLC15A2, NYNRIN, LMO3, ALOX5AP, TLR3, OASL, MX1, CYRIA, CYP4B1, THEMIS2, NRG1, FAM171B, RSAD2, MAL, PLAAT4, SELL, VIM, CLMN, RARRES1, UCP2, XG, ACE2, LRRC8C, CFB, IFI44, FAM221A, AMIGO2, RBM47, DBNDD1, NAALADL2, SERPINE1, ADAMTSL4, RASSF5, OAS2, CCN2

Column: pone.0254697.s012.xlsx-S5_Table-S5_Table
Caption: genes are regulated by high cell density in the same direction in HMLE cells (**S5 Table**)  Genes regulated in the same direction by Merlin re-expression in 4 NF2 mutant cell lines and high cell density in HMLE cells.(XLSX)  Click here for additional data file
Genes (51): SEMA7A, AMOTL2, GPNMB, RBM24, BTN3A1, MFAP5, TCP11L2, PLAAT4, PNRC1, KRT34, CYP1B1, ORAI3, FST, WWC1, PCMTD1, PLCB4, CCN2, SECTM1, BTN3A3, F3, SERPINA3, KYNU, CPA4, KRTAP2-4, TGFB2, MILR1, BTN3A2, DHRS3, TMEM40, CD14, ANXA8, ARRDC3, CCN1, RAB27B, MARCHF4, GABARAPL1, CFB, DDIT4, GDF15, TRIM22, OAS1, OAS2, KLHL24, ETV1, HBP1, EDN1, SMIM14, COL12A1, TNFSF10, AJUBA, NLRP10

Column: pone.0254697.s018.xlsx-S11_Table-Unnamed_2
Caption: there was also a cluster of proteins associated with cell-cell contacts (S6A Fig and **S11 Table**)  Proteins identified by mass spectrometry with TAP6-CDC73, -PAF1 or–LEO1 in HT1080 or MDA-MB-231 cells.(XLSX)  Click here for additional data file
Genes (55): ZZEF1, LRRC59, DEK, PRPF40A, PPP1R7, PLEC, MRTO4, FHL2, PRPF19, TP53, KEAP1, HECTD3, LYAR, SF3B1, TSR1, PABPC4, PURB, SRSF6, POLR2B, PAF1, U2AF2, HSPBP1, LUC7L2, FBXL12, SFXN4, FAT1, PUF60, DHX57, PGAM5, FTSJ3, MAP4, POLR1C, NEMF, YBX3, CAVIN1, LUC7L, CDC73, DHX15, SRSF1, AP2A1, EXOSC4, IGF2BP1, ARL4C, SF3B3, LARP1, CTR9, ELOB, ZC3HAV1, PRKAG1, PURA, RBM25, LEO1, SRSF7, SRPK1, POLRMT

Column: pone.0254697.s009.xlsx-S2_Table-S2_Table
Caption: cells is marginal (Fig 5C), with only 5 significant changes (fold change >1.5, q<0.05) (**S2D Fig**)  Genes regulated by Merlin expression in NF2 mutant cells.(XLSX)  Click here for additional data file
Genes (236): PRY, CCDC80, CAVIN2, TCP11L2, HSPA6, PNRC1, TSPAN2, TCN1, BTN3A1, TM4SF4, C3, KPRP, WWC1, ANXA8, TP53INP1, PLA2G4A, CST1, CCNG2, ATP8A1, CCL5, EDNRA, ANO2, RTL3, NR4A2, TNFSF18, OAS1, SLC14A1, DIAPH3, IFIH1, BHLHE40, P3H2, ABCC3, COL12A1, FST, ETV1, ANKRD29, SECTM1, PSG5, FBXW10B, NFKBIZ, LTBP3, KIAA1217, EDN1, RBMS3, FZD8, PTGS2, AKR1C3, ADM, PKIA, SEMA3E, KCNN4, RAB30, GBP2, IRAK2, NRP1, CYP1B1, CD14, MAP2, KLRC2, KRTAP2-4, P4HA2, PIMREG, TFPI2, GABARAPL1, COXFA4L3, KRT34, KLRC3, CCN1, PCMTD1, TMEM140, GFPT2, CCL2, ANKRD1, CYSLTR1, MND1, SHC4, SYDE2, STXBP6, OASL, TRIM22, PLAAT4, AIM2, DUSP6, CENPE, CPA4, PDE1C, DHRS3, PMEPA1, TAPBP, IFI44L, NLRP10, PLA2G4C, LRRN4, CCN2, ITGA2, PRSS2, ORAI3, BTN3A2, TSPYL2, SEMA7A, HLA-F, SLC37A2, AMOTL2, IL1A, TNFSF15, MARCHF4, HBP1, SERPINB4, PDE5A, CFB, GKN2, STC1, FABP5, FYB1, DNER, FBXO32, GRAMD1B, GPNMB, TENT5A, BTN3A3, WIPI1, DDR1, SLCO1B3, KLHL24, PKP4, CCBE1, GDF15, MMP2, F3, PKP2, TBC1D3, DEPP1, DNAJB9, TGFB2, TRIM16, KIAA0040, AKR1C1, KYNU, CST2, ST8SIA4, PLCB4, SLC16A4, ERBB3, FGF1, OAS2, KIF20A, OR2W3, RBM24, NEGR1, COL8A1, NMRK1, CTSS, SERPINA1, CEMIP, ARRDC3, SPP1, ALDH1A3, H2AC15, TNFSF10, IL1R1, ICAM1, TNFRSF9, CCDC85C, HLA-DRA, ID1, MATN2, IDO1, CKS1B, SAT1, C3AR1, LIPG, KRTAP2-1, TYRP1, CXCL11, TMEM40, GSN, GABRE, OLR1, BIRC3, SMIM14, SERPINA3, AGR2, KDM7A, ATP8B1, AJUBA, IL1B, CXCL10, TGIF1, ITGB8, DDIT4, RAB27B, UCP2, PLD1, BCL3, PCLAF, TBC1D3F, ATP6V0D2, ITGB3, C4BPB, CYP24A1, LCE2A, CNTNAP3, F2RL1, OXTR, JAG1, SATB1, CTSO, SERTAD4, SLC5A3, CXCL8, SERPINB3, CDKN1A, VSTM1, DAW1, ID2, CLEC2B, CPEB2, C1S, DLGAP5, C6orf132, TLR6, MFAP5, PRR16, CBLB, MAMDC2, ITGA11, SOD2, IFI27, SLFN5, LURAP1L, SLITRK6, IFITM10, RNF144B, MGP, MILR1, GFRA1

Column: pone.0254697.s014.xlsx-S7_Table-S7_Table
Caption: wider role in transcription beyond regulation by high cell density (S5E Fig, S6 and **S7**)  Genes regulated by NF2 knockdown in sparse HMLE cells.(XLSX)  Click here for additional data file
Genes (242): ARHGAP25, VIM, MUC16, NEBL, SLC6A14, EDA2R, CA12, ZMAT3, NMU, UPF3A, HAS2, GRHL1, CEACAM6, RFTN1, CREBRF, HLA-DMA, PDPN, HERC5, ANXA6, CST6, RPS27L, TP53INP1, SYTL2, SPOCK1, RRM2B, IL1B, OASL, NF2, SLCO2A1, PIK3R3, PSG7, CYFIP2, WNT5A, PSG5, KRT13, SERPINB2, NOTCH1, ETFRF1, MYPN, ANKRD1, SERPINE1, TIMP2, GPNMB, DKK3, APOBEC3B, KRT14, MRPL33, IFIT3, IFIT1, SLC27A2, IL13RA2, COBL, MFAP5, LAMC2, MFAP2, INPP5D, EHD1, LCE3D, IFIT2, NCOA7, IFIT5, BSPRY, AK9, MCCC1, HHAT, SH2D2A, TIGAR, TTC39B, IFI30, MAP3K13, CRABP2, CPE, CABYR, TMT1A, FLOT1, TMEM126B, SESN1, PSG2, CXADR, LCE3E, GJA5, PSG9, ZNF620, MITF, GXYLT1, TCP11L2, DNAI3, GDPD3, ABCA12, MMP1, MMP10, MSANTD3, ACSF2, KRT6B, SRGN, ANKRD2, BBOX1, CLTRN, SMPDL3B, PLAAT4, ARRDC4, EPHX1, SMIM14, ZIK1, GRAMD2A, MNS1, UQCC5, A2ML1, LAMP3, SORT1, SMG8, CFAP251, CYSRT1, MGARP, ISYNA1, ZNF488, RARRES1, SPOCD1, PSME2, SRD5A3, ANXA9, COA5, SMTN, EFR3B, SMARCA1, HLA-DPA1, CLU, GATM, NALCN, SLC35A5, MILR1, GABRP, FLVCR2, USP18, TMEM45B, IFI6, KLK6, UPK2, PLAC8, GAL3ST4, LAMA4, VGLL1, CXCL16, FEZ1, KRT75, GABRE, ARL14, MMP2, SLC25A14, MMP9, PRR15L, IDH2, NAV1, UBXN11, MGAT4A, RFLNB, IFI44, TCN1, SRPX, PTPRZ1, ALPP, TLR1, SCNN1B, SCGB1A1, NFYB, TEX9, RNFT2, SETBP1, LIPH, BLNK, TRIM22, SMIM11, CLCA2, ACADSB, MGP, BKGD, P2RX4, PSG4, BTG2, PTPRJ, PRXL2A, CYP4B1, MSN, XYLT1, LIPK, RASEF, CD70, PTHLH, TFPI2, LCE1B, BMP2, AREG, LPGAT1, ID1, CEP19, ABCC2, CSGALNACT1, GSR, TLR3, SLC30A1, YPEL3, ALDH6A1, PLXDC2, COL17A1, KDR, SPRYD3, CCL5, MLLT11, NRG1, CORO2B, TM4SF19, XG, BBS10, C2orf15, NDRG1, RAB30, C11orf71, SLIT2, GUCY1A1, NIPSNAP1, IL24, EDNRA, NAALADL2, MDM2, GDF15, FST, B4GALNT1, IGFL3, ACTA2, MRNIP, GATA3, TLCD1, NCCRP1, SCD5, LY6G6C, FAM171B, KLK7, ACSL5, SPTSSB, SLC35G2, MRGPRX3, FOLR1

Column: pone.0254697.s017.xlsx-S10_Table-Unnamed_2
Caption: ChiP, 92 on Pol II ChIP, fold change >+/- 1.5 (Fig 6C, S9 and **S10**)  Genes where LEO1 association is regulated by wild type vs L46R Merlin expression in MDA-MB-231 by ChIP-seq.(XLSX)  Click here for additional data file
Genes (120): GLTPD2, ARHGEF18, F3, CXCL1, IGF2BP2, ADAM19, TRIB1, TMEM238, ZNRD2, CNN2, GAL3ST3, YJEFN3, APCDD1L, FSTL1, SFR1, POLD4, FN1, KLC3, RARRES2, INSIG1, UCP2, FASN, TMC6, WNT7B, PKP4, GPRC5A, UGCG, CHAD, EDN1, ANXA3, VIPR1, RND3, EID2, DKK1, PPL, SERINC2, PMEPA1, COL8A1, TGM2, PPP1R13L, CST2, ERCC2, FLRT2, CST1, ABLIM3, TMEM163, CRYGS, PLOD2, M6PR, SNAPC1, APOBEC3G, CST4, KLF5, ADGRA3, KRT7, SLCO4A1, TBC1D2, HLA-A, PLEK2, DEPP1, SOX4, CDH11, SZT2, CYCS, DDR1, LATS2, H4C3, SAT1, ANKRD1, SLK, FRMD6, NEDD4L, IL11, MEX3C, GCC1, HLA-DRA, HLA-B, HSPG2, CSF3, SECTM1, AMOTL2, FZD8, SAMD4A, TRAM2, FBXO32, CRIM1, DMBT1, CD58, SLC7A5, ZNF114, DHCR24, POLR3K, IER5L, SCD, FLNC, SLC44A2, CSF2, LDLRAD2, DUSP1, CMIP, RELB, GPR132, MAP7D3, CHAC1, CITED2, ITGA2, H3C13, NFKBIA, CCN1, TMEM147, NRN1L, H1-4, CATSPER1, SHISA2, TSC22D2, ZNF699, RBMS2, BTG1, CCN2, ZBTB33

Column: pone.0254697.s019.xlsx-S12_Table-Unnamed_1
Caption: target genes and are hereby defined as the Merlin core signature (S5H Fig and **S12 Table**)  Proteins identified by mass spectrometry after affinity purification of TAP6-CDC73 in HEK293T cells co-expressing either Ezrin or Merlin.(XLSX)  Click here for additional data file
Genes (108): RBBP7, ZEB2, SALL1, EPB41L2, BCLAF1, SIPA1L2, SMARCA5, PABPC4, TOP3A, HLTF, ZNF521, DLX1, GATAD2B, HCK, TP53, MECOM, FXR2, AKAP11, ZFHX3, TP73, CASZ1, ZZEF1, CHD1, SARNP, PUM1, SKIC8, MTA1, TRPS1, HIC2, NUP188, MTA2, CIC, YBX3, PBX1, CORO1C, PKP4, PURA, ZBED4, UPF1, PSPC1, CREB1, BRCA2, ISL1, HIRA, ARID3B, LIN7C, MPDZ, CABIN1, KMT2C, BTBD2, PTPN13, RACGAP1, CTNND1, ZBTB39, CDC73, HMBOX1, CTNNA1, ATF7, RREB1, CGN, TFE3, FAT1, UBN2, UBP1, CRYBG3, SIPA1L1, LEMD2, PML, HOXB9, LYN, FYN, LMNB1, GATAD2A, BEND3, KNL1, MED12, FOXC1, TRIP13, ZEB1, TARDBP, KIDINS220, AKAP9, CHD4, PRDM16, TJP1, MBD3, ZFHX4, MTA3, FAT3, CDC42BPA, PRPF19, JUP, LEO1, ZBTB10, CELSR1, SUPT16H, BTBD1, CTNNB1, KDM1A, SALL3, CHD7, SIPA1L3, CTR9, HOXD13, RFX7, TTF2, AMOT, PAF1

Column: pone.0254697.s008.xlsx-S1_Table-S1_Table
Caption: (Fig 5C), with only 5 significant changes (fold change >1.5, q<0.05) (S2D Fig and **S1 Table**)  Genes regulated by Merlin expression in Merlin wild type cells.(XLSX)  Click here for additional data file
Genes (6): MMP9, ID1, SPRR2E, ANKRD1, EDN1, TENM2

Column: pone.0254697.s013.xlsx-S6_Table-S6_Table
Caption: has a wider role in transcription beyond regulation by high cell density (S5E Fig, **S6**)  Genes regulated by NF2 knockdown in dense HMLE cells.(XLSX)  Click here for additional data file
Genes (825): KYNU, TCAF1, APOC3, JARID2, CD53, VEGFA, ZNF114, SMG8, VSIG1, RNASE7, SLC27A2, OGFRL1, LAMC2, CASP10, C2CD2L, CDK15, NCAPD2, NCEH1, ATP12A, PPP4R4, LOXL3, LHX1, WDR5B, DDIT4, MARCHF4, ZHX2, GGT6, ZC3H12A, ERV3-1, CST6, TRIM2, COL17A1, ANG, CARD6, RAB3D, UBR7, FLRT3, TTC39A, HEY1, ALDH1A3, VSTM2L, SULT1E1, FOXA1, TIGAR, NEK7, CLMN, MME, PDCD1LG2, SLC15A2, COQ10A, IL1B, NRARP, GLI3, DUSP6, ADGRF4, TCP11L2, B3GNT7, FAM171B, THBS1, DUSP1, TP53INP1, LATS2, SLC16A2, MARCHF3, EML5, ACSL5, RTP4, VGLL1, IFI6, HSPB8, ODAPH, BRMS1L, DEPTOR, FHOD3, PCED1B, CD180, TSPAN7, NUDT11, DUSP14, SLC41A2, SYTL4, ZNF620, SESN1, EZR, SLC6A14, FAXDC2, CLDN4, LYZ, SNAI2, TIMP1, PTPRZ1, ALPP, HCAR3, HLA-DMA, CYP1A1, RAB19, TLCD1, PPIP5K1, CDKN1A, JUNB, PCDH7, COBL, FKBP5, RGS2, ALDH6A1, CCNE2, UPK2, GDF15, ZNF79, PLAAT4, PARP3, FST, TJP3, FAM13B, RRM2B, RABIF, FOLR1, LY6G6C, NCCRP1, SERPINA3, BBOX1, RSAD2, OAT, EEIG2, SERPINE1, GADD45B, SCCPDH, ABHD4, F5, ARHGEF3, YIPF1, MYEOV, STX1A, TRIAP1, IL7R, ACADSB, HTR7, PAK1, TP63, RAPGEFL1, POLR3GL, S100A2, TTLL1, CA12, FRMD5, BAIAP2, CTSV, KRT18, TGM2, HS3ST3A1, GRAMD2B, ZSCAN16, CCN1, VSIR, KRT86, GJB2, SCGB1A1, YPEL3, ZNF154, PSMB10, MPP1, PTCHD4, LGALS9B, IQGAP3, TTL, CDSN, IFI44, CXADR, TNS4, CYSRT1, OASL, PTPRS, SLC35A2, CASP7, DKK3, GDPD3, CLK1, LIMCH1, CRCT1, UGCG, INA, TMEM125, SLC2A3, MLLT11, SYT14, ANKRD1, CMKLR2, KLF7, LURAP1L, TENT4A, ITGBL1, SGTB, DUSP7, ZC3H6, IVL, TMEM40, CTXN1, GABRE, UNC93B1, VGLL3, PKP1, MATN2, KRT80, FKBP1A, TMEM217, LIMK2, OXTR, CDH2, MSANTD3, PI4K2B, S100A4, DUSP10, EFNB1, CES3, TCTA, TCTN3, ZIK1, DUSP22, TMEM182, PGBD2, CDCA8, EDN1, LCE1C, TNIK, APOL1, ADGRF1, MT1X, ATP6V0A4, ACER2, SEMA3B, TOM1L2, IFIT2, CRYBG2, LIPK, SOWAHC, USP6NL, CFAP418, TMEM255A, DKK1, GUCY1A1, SLC11A2, CCL5, SLC39A8, EDNRA, TM7SF2, NABP1, RHPN2, IMPACT, ABCA12, SLX9, HHAT, RASSF5, ADAM19, CYB5R1, KRT6B, SLC31A2, ZMAT3, SLC2A14, UBALD2, KLF10, PTPN22, CHST6, FUCA1, SAMD4A, MYRFL, HIP1, SMAD3, CRY1, MFSD1, SLC35A5, LRRFIP1, XG, VIM, USP18, GBP4, RND3, NYNRIN, KLK5, RTKN2, FMNL2, COXFA4L3, TIMP2, PSG7, CASZ1, LAMP3, NDRG1, IFIT3, BCL2L1, SLC39A10, ABCD1, RBM47, PHPT1, PAQR7, TEX9, FABP5, SERPINB2, SCD5, SLC26A2, GNAL, ACE2, PLAUR, GJA5, KIFC1, TUFT1, PHGDH, CEP57, CRYAB, PTPRJ, KLF13, IDS, TMEM169, OCLN, TGFB2, SPTAN1, NLRP10, EGR1, PLTP, FSTL1, RNF152, CYFIP2, GAB2, PRXL2A, GNE, RPL27A, NPIPB3, SMTN, PLAAT3, SEMA3A, STS, AIM2, ACSF2, KREMEN1, PIK3R3, PXDN, OSR2, REEP1, NMU, GOLT1A, IFIT5, CHRNB1, CD99L2, SFRP1, SLIT2, TGFBR2, SYNC, AMOTL2, OLFML3, CRIP2, SERPINB7, DAPK1, TLL1, ACOT2, GPSM2, GALNT5, MGAT4A, LIF, CXCL14, TMOD1, UCP2, DYRK3, SLC22A5, NECTIN1, NEK3, BDNF, PLK2, NAALADL2, LCE1F, ZNF185, PRKAB1, NALCN, ELOVL4, RND1, HMGA2, ADPRH, POLH, AARD, SRPX, CRIM1, CD274, SLC12A4, EVA1C, SPATA18, LNX1, PYROXD1, SAA1, MFAP3L, TMEM139, H4C8, SLC44A3, ARRDC4, PSG2, KLK7, LAYN, KDM7A, LRIG3, C5, SLC4A11, GPR137, C1orf116, MUC1, SRGN, DNAI3, MCOLN3, PRXL2C, NEBL, CYBRD1, ADAMTS1, GRAMD2A, CEP112, STK3, ERBB3, MAP1LC3B2, FEZ1, TRIM22, CLIC3, MFAP2, MAP3K13, ARHGEF38, ARFGEF3, PABIR1, GUCY1B1, SH2D2A, FGF2, NEGR1, CRABP2, CYGB, SERPINI1, ENC1, MYO5B, KIAA0513, FLVCR2, PKIB, LCE1B, PSIP1, CSGALNACT1, OAS2, IFNGR2, PPM1D, CD200, GRHL1, TM4SF19, ABCA7, EPS8L2, CCNA1, UBXN11, WBP4, HCAR2, ZC3HAV1, WNT7A, FAM50A, MPP7, SORT1, EPSTI1, GABRP, PLOD2, PRSS23, MYD88, CCN2, RASEF, CPA2, UBA7, TP53I3, FMR1, CNTN1, THBD, SLC2A11, HNMT, DDAH1, AKR1C2, ADGRL2, FAM221A, MCTP1, SCNN1B, INPP5D, ACTBL2, RPS27L, CORO2B, MAP3K8, TMEM86A, TSC22D3, LPGAT1, DPH6, CDC25C, FAHD1, HYCC2, LRRN3, PTHLH, SLITRK6, ASPA, EPGN, HERC5, SRP9, DCAF7, USP2, GLRB, PHF6, ZDHHC2, CKB, ANXA9, GPRC5A, ATF3, KIZ, SUSD2, EPB41L4A, SERPINB4, DDX60, CYRIA, EDA2R, OSBPL5, HEXIM1, CALHM5, ARL4D, KLK8, TLR3, PSCA, CLTRN, APCDD1, PLAC8, SPTSSB, GSTA4, DBNDD1, AKTIP, GRIP1, TGM4, FAT2, FOXK1, KPNA5, AMN1, QPRT, CSF3, PDE6A, PARD6B, PLEKHB1, RP2, CIT, MFGE8, CXCL16, BTG2, CABYR, FGF1, PRR15, NT5C2, SYT16, EPB41L5, TBC1D3F, NRG1, DAGLA, CEACAM1, THEMIS2, UST, PRSS2, NIPAL4, LYRM2, IL6, HTR1D, PADI2, TAOK3, TMEM53, LRATD1, MSN, CPEB3, BSPRY, MFAP5, ARHGEF17, PLEKHA7, TAPBPL, C2orf15, MUC16, PSG5, DNAJC6, DOCK11, SEC14L2, LY75, ARHGAP29, CLU, PPL, GLT8D2, KPNA1, IGFL3, CPNE4, PTGER4, GPC6, CES4A, MRGPRX3, ST3GAL3, NAT1, PHLDA1, ACVR1C, PTGER2, FAM47E, TCN2, CLIP1, ITGA6, INPP4A, KRT8, MDM2, UPK1B, NEU1, LMO7, KRT13, EYA1, PSG3, GSDMA, ABCC2, PNPLA3, MGARP, UBE2D4, MRPL33, VTCN1, MITF, SPAG1, MX1, NREP, PSG4, HOXC5, CRKL, PLSCR1, KDR, B4GALT4, VNN1, GXYLT1, LIPH, MTSS1, ADAMTSL4, SERPINB9, PARD6G, SERPINB3, TSPAN18, HCAR1, CD24, PLEKHA6, IFIT1, NCS1, CPM, MALL, MED28, TUBAL3, LIPA, SMIM14, SELL, ZNF365, TFPI2, WIPI1, RIGI, SYTL2, TSPAN15, TRERF1, SLC30A1, MNMIP1, MARK1, ARL4A, ZNF675, PRR15L, ZFP57, IPO8, ANXA3, KMO, CYP4F3, MAL, ST6GALNAC5, PSG8, SEMA7A, CGN, BORCS7, PSG1, RAB30, SPRYD3, ALPG, APOL2, FOXL1, PODXL, NECTIN4, TTC39B, NDE1, TTC7B, ALOX15B, PLK3, FBXW11, ADAMTS6, ZNF25, SLAMF7, HID1, SLC2A9, MAPK6, TTC9, KRTAP2-4, SDC3, GPR160, CAPRIN2, FOS, LOXL2, ADAMTSL3, PRSS22, KLK6, NEK11, AQP3, KIF14, SAA2, TBC1D3G, SGSH, SCEL, RARRES1, ADAMTS9, TNFSF9, MAP2, CCDC80, TCN1, MYO5C, CD38, HSH2D, RAB15, FHL1, TOB1, CFB, LYPD6B, NOD2, KRT81, CDC42EP3, NFATC2, LAMA4, APOBEC3B, MMP1, STMN3, LCN2, ADM, RNF125, NEMP2, NF2, ELF3, TACC1, SNX7, ABAT, OSCP1, P2RY6, RBMS1, PCTP, ARHGAP25, GATA3, SKA1, PDCD4, SAMHD1, AZGP1, PAFAH1B2, ZNF431, HCCS, PGPEP1, PC, EVI2B, KCNK15, RAPGEF2, SH2B3, ZBTB11, F3, C6orf15, H2BC21, LPAR3, HERC6, MGP, TLR1, ATP8A2, PDIA5, RAB31, MRPS16, CERCAM, ARL14, CFL2, CYP4B1, GBP2, MAD2L2, DIRAS3, CITED2, DENND2D, GATM, SOCS4, PTGS1, RMP64, C1QTNF6, LRRIQ1, NTN4, IL1R2, SLC17A5, ITGA5, CPPED1, CLYBL, SUCO, OR5M10, CES2, MICB, MMP2, MYPN, ID1, FDXR, PRICKLE1, KRT34, IL1A, NOTCH1, AMOT, ANKRD2, TWIST2, RAB3B, ARHGAP24, GAL3ST4, BCL9, ST3GAL1, ADRA1B, PROM2, SEMA4B, CLMB, NEO1, SLC6A15, BNC1, SLC44A2, ATG10, EPM2AIP1, CLDN8, RAB11FIP1, TAF4B, CCL20, LMO3, FSCN1, MAOA, CKMT1A, TACSTD2, AKR1C1, KAT2B

Column: pone.0254697.s010.xlsx-S3_Table-S3_Table
Caption: to only 60 (48 up, 12 down) in Merlin knock-down cells (S5B Fig and **S3**)  Genes regulated by high cell density in control siRNA HMLE cells.(XLSX)  Click here for additional data file
Genes (751): NCOA7, ALKBH2, AMN1, IRF2BPL, CALHM2, MISP, HS3ST1, MAST3, XYLT1, KLF6, CPD, PLCB4, CCN1, CCN2, CA5B, TARS3, KCNMB4, MKNK2, IMPA2, IMPACT, LFNG, SLC27A2, XPC, CHML, SMIM14, WDR31, ACTRT3, CCND1, RGS20, RND3, P2RX7, ST6GAL1, SEMA4B, AIG1, DUSP14, METTL1, PRAF2, MSANTD3, MLXIP, CHST11, GRIP1, KRT34, POP1, SPTSSA, ACSF2, CLCF1, APOBEC3C, LOXL3, HMGN5, SPTLC3, BTN3A1, KRT80, IFT74, CCDC9B, SMARCA1, VSNL1, SMURF2, ANO4, ALDOC, EFNA3, SERPINA3, CASK, GGT6, FAH, INPP5D, PNRC1, DNASE2, COA5, CTNS, TGM2, GDPD1, SDF2L1, RDM1, FEZ1, CCNE1, TFDP2, RBM43, TMEM116, TMEM107, ZRANB3, BCAS3, KIF13A, LPXN, KRTAP2-4, PCMTD1, HFE, CCDC25, DNM1, MYEOV, SNAPC5, SECTM1, SLC25A27, ZFP90, DYNC2LI1, WNT7A, B3GLCT, ZBED2, AMIGO2, DLL1, MRGPRX3, VEGFC, WNT9A, RPL27A, MORN4, TMEM91, TIGAR, THOC6, GPNMB, ABCG1, ARHGAP18, H2BC17, HBP1, BTBD2, TMPPE, SDHAF4, IL7R, FRMD6, TRIM52, GRAMD4, CHEK2, SLC2A6, DHRS3, MECOM, RASSF5, NT5E, FST, LCAT, RALA, CUEDC2, GSR, CAMKMT, HMG20A, SMARCA2, ZNF362, C14orf93, ADAMTS15, GSTO2, TUT4, ANXA3, GXYLT2, APOBEC3G, CDH2, CEP57, CDK5R1, ALDH1A3, EPAS1, CDK18, PAIP2B, MMP2, RNFT2, GLIPR1, ARHGAP22, PHF7, LTBP1, FAM13B, PMEPA1, CFAP251, IFI44, PLEKHH2, LRRC8C, ZMYM3, FOXN3, USP43, SLC2A3, CD302, TSPAN7, POLR3F, CRABP2, PRSS22, GAS6, CALCRL, ACP3, TMEM143, ACTA2, CEP70, SLC26A2, BTN3A3, PORCN, TUBG2, CYP39A1, TRIM22, NFATC2, TRERF1, EPHX1, CEACAM6, ST6GALNAC5, DZIP3, KSR1, KYAT3, ST3GAL1, GLS2, ACSS2, PALMD, LTA4H, PLAU, CSTPP1, IL20RB, FLI1, CA11, NRG1, SULT1E1, SPC24, FGFR3, SCG5, PARPBP, ZNF774, TTLL1, NEK2, ZMIZ1, LCE3D, APOBEC3F, ANK2, PHF21A, IFFO2, CXCR1, IFIT1, NUP62CL, PGM1, ABI2, FLRT2, AMOTL2, H4C8, BLNK, CBR4, ZP3, TIMCC, ZNF395, NLRP10, RTKN2, PLXDC2, TBC1D8, SYT14, NDRG1, FLOT1, PCMTD2, GEM, PAN2, RASAL2, ETS1, GRTP1, MFAP5, UBASH3B, B3GALNT1, F3, TTC39B, SEMA7A, SPATA7, DOCK11, MFAP2, ADAM19, PXYLP1, NAV3, CAVIN1, TM4SF19, SPSB1, EVA1A, PIK3C2B, ANG, CORO2A, PCYOX1L, ROBO4, THBS3, CHAC1, CASZ1, BTN3A2, KIZ, CSMD3, PDCD4, MICAL2, ZHX2, SLIT2, MILR1, PRCP, SPG11, KBTBD8, METTL25B, R3HDM2, NTPCR, VGLL1, PRSS23, KMO, FKBP5, DCP1B, MPP7, PDK2, RAD51B, FAM8A1, CLMN, NOTCH3, PTPRU, STX3, ATF5, FOXD1, HLTF, CASTOR1, CREBRF, FBXL20, TCP11L2, SLC7A6, SERPINB2, MYD88, CARD10, LAMB3, CD14, ZNF385A, DSCAM, WNT5A, SERPINI1, ORAI3, MPP1, PLCD1, ASIC1, ACADSB, ARSK, MAOA, EPHX2, RFLNB, EHD1, CD70, ATP8A2, ARHGAP29, SSBP2, IFT38, SBF2, STC2, LRRFIP1, CRCT1, KYNU, SPRR2F, BCKDHA, ADSS1, CTBS, PTHLH, OR2A7, GRHL1, DKK1, SERPINE1, NEXN, OSBPL5, UBALD2, SNN, CASP14, CD274, ERVK3-1, KCNJ15, TMPRSS4, STAT4, TMEM45B, IDH2, ZNF516, FERMT1, LANCL2, SLC12A4, CGB5, RTKN, HEY1, PTPRS, NBR1, ZNF365, AKAP12, TGFB2, RBM24, E2F7, GRAMD2A, CYP1B1, S1PR1, USP28, FAM171B, NUAK2, BEX3, KREMEN1, PEG10, IL1R2, MB21D2, DGCR8, PIR, PCED1B, COL12A1, CRIP2, CASP1, SLC25A18, CDPF1, AQP3, ID1, ANK3, LIPG, ADRB2, CELSR2, C5, VLDLR, C20orf96, CXorf58, ADRA1B, BABAM2, EFCAB7, RHOT1, TNS2, MAML3, TP53, NTM, KLHL24, DAB2, HMGCL, ALDH6A1, ADAMTS6, FADS3, DDIT4, SLC31A2, PPIF, TMEM63C, PPFIBP2, RFESD, POC1B, PEX1, TUBE1, RUNX1, SLC16A2, CNN3, CLCA2, FAM229B, PCDH7, CERS4, TRIM16, ANXA8, C9orf72, RBMS1, ETAA1, HIP1, ULBP1, CEP44, ZNF18, ZNF627, GRAMD2B, FBXO36, SIAE, IL6ST, SLC50A1, INPP4B, BHLHE41, PPP2R5A, FAM234B, NIPSNAP1, ALG13, SELENOS, ANKRA2, MCCC1, COL4A1, INHBA, PLAUR, TBX3, KRT6B, AJUBA, C1orf210, PRXL2A, ZMYM2, ACSL1, H2BC3, CYP27C1, ARID5B, RPS6KA5, IL13RA2, FHIT, RBL2, SPOCD1, IL6, KIAA1958, MAPRE3, STN1, CPS1, PDE6D, PRICKLE1, IL23A, CDKN3, JMY, CXXC5, PRDM1, MSH5, CXCL8, MMP1, ANO1, PXDC1, BKGD, NCOA5, DDX60, SIPA1L3, SPHK1, RGL1, FAM13A, TMT1A, GDF15, FAM162A, TBC1D2, TNFSF10, EEF1D, CFB, CA9, C1orf116, GSTA4, SESN2, RAPGEFL1, SPACA9, PDZK1, TNFRSF12A, TMEM40, NFIL3, ATG10, ALPK1, SLC16A7, TMEM47, IFIT2, PLAAT4, ZFP57, DPP4, EFR3B, LRP1, OSGEPL1, TMEM205, PLK2, MROH6, MPI, ALDH1L2, ADAD2, DMBT1, S100A2, SPRR2B, IGFBP3, ECHDC3, MOK, CHRNB1, ETNK2, MOB3B, NLRP3, THBS1, NABP1, ADA, TSPAN5, ADD3, SLC8A1, CLSPN, FJX1, CARF, TCAF1, CPM, MCTP1, HLA-DOB, HAS2, PRUNE1, WWC1, PTGER4, AFMID, SLC7A8, REEP6, ABHD14B, C1RL, DEPDC4, TSC22D3, KRT75, CD24, SEC14L1, MGLL, NINJ1, MSRB3, CTH, CA12, GRB7, RFTN1, UBE2L6, AASDH, BLMH, SCPEP1, NIPAL1, ABTB2, RPP25L, RAB3D, MFSD12, RNASE7, ABL2, RBMS2, HCAR1, CTSV, MIB1, ENC1, GCLC, PTGR2, SLCO2A1, SPRR2D, TUFT1, SLC9A9, SEMA3C, MIF4GD, CPA4, LBH, CCDC28A, HDAC5, SMTN, HMGB3, SMPDL3B, LAMC2, OAS1, KPNA7, SLC9A2, RWDD2B, FAP, NEDD9, TIPE1, UNC5C, NEDD4L, CST6, PECR, EVI2B, GPR75, MINDY1, ZMYND8, FAM25G, SLC16A14, IL1B, GALNT12, BCHE, ATAD3B, RHBDD1, CYB5R1, OGFRL1, ABRAXAS1, IL24, MAP3K14, DERL2, PDGFB, ZNF155, PIK3C2G, CFAP263, EGR1, MMP9, ARRDC3, SLC35C1, DOCK4, ALOX15B, STRADB, PSIP1, EPHA2, FN1, NEO1, FSTL3, TBCK, FRMD5, GPM6B, SMIM19, CALB1, TDRKH, CASP9, ASS1, NUPR1, PCCA, HS3ST2, NUDT7, SRP9, CDC25A, ANTXR2, EIF5A2, CCDC146, SEMA4A, RAB27B, TCFL5, FOSL1, ACTBL2, PDCD1LG2, DEPTOR, VGLL3, ANOS1, SCNN1G, ITPR1, PLD5, CGB7, CXCL14, SLC22A5, BCL6, SRD5A3, PTGES, ETV1, THRA, HEPHL1, TMEM106B, UAP1, ARL4D, STARD13, MR1, OAS2, EDN1, AS3MT, PGF, ISM1, MAPK10, SPAG1, LIMA1, DCAF11, FOS, LETMD1, PTGER2, VWA5A, EFNB2, KYAT1, SETBP1, GLT8D2, AGTPBP1, TSHZ2, GPRC5A, KLK6, AFAP1L2, PMP22, HYKK, FBXO16, LIF, HTR1D, CCNE2, JUN, VIM, SDC3, RAB19, IL36G, H6PD, ASNS, UCN2, MXI1, GABARAPL1, IGFBP2, ACAD11, MDM4, ATP6V1D, MMP10, ARL4C, SH3TC2, KLHL21, TXNIP, SLC46A3, SH3RF1, CXCL1, TP53I3, TGM4, RAB3B, BBS2, APLF, ABR, SNUPN, ZNF25, THBD, IL33R, RHOBTB3, THAP2, ADAMTS1, ZC3H6, CPE, GRAMD1C

Column: pone.0254697.s016.xlsx-S9_Table-Unnamed_1
Caption: on LEO ChiP, 92 on Pol II ChIP, fold change >+/- 1.5 (Fig 6C, **S9**)  Genes where Pol II association is regulated by wild type vs L46R Merlin expression in MDA-MB-231 by ChIP-seq.(XLSX)  Click here for additional data file
Genes (81): GLIPR1, TSC22D1, ANTXR2, F3, IRX5, SLCO4A1, TGFBR2, FASN, FST, EFNB2, CYP1B1, SZT2, IFI44, VIPR1, HAS3, CRIM1, APOBEC3G, RIGI, BTBD18, APOBEC3H, MAP4K4, EDN1, CDH11, TRNP1, HLA-DRA, FLRT2, FZD8, DKK1, CLDND1, CST1, TNFSF10, MIA, VEGFC, APOBEC3D, EMP1, CST4, ATP1A1, STX1A, ANKRD1, CCN1, CCN2, GATC, SLC20A1, ARL6IP5, HYPK, IL11, DCBLD2, CD302, CSF2, CDCP1, ZNF175, NPAS2, ARHGAP5, CST3, ZNF792, ITGA2, RNFT1, ST3GAL6, CST2, HS3ST1, ETV1, FOXO4, CXCL8, NRP1, MIF, SPRED1, BIRC3, C22orf39, WWTR1, EHF, NFE2L3, TAC4, CSF3, ZNF654, RAB27B, SLC7A5, AMOTL2, LRRTM2, SHISA2, CXCL1, TUBB3
